Paper: PMC9578707 (part 8 of 11)
Gene lists read by software from the paper's tables and supplementary files (Rummagene). Names were converted to human gene symbols, whatever the organism studied; row order is not kept.

Column: elife-81398-fig2-data4.xlsx-S0051-A2-Symbol
Genes (1431): AASDH, ABCA13, ABCC11, ABCG2, ABHD1, ABHD16A, ABHD3, ACER3, ACKR2, ACKR3, ACKR4, ACKR5, ADGRA1, ADGRA2, ADGRA3, ADGRB1, ADGRB2, ADGRB3, ADGRD1, ADGRD2, ADGRE1, ADGRE2, ADGRE3, ADGRF1, ADGRF3, ADGRF4, ADGRF5, ADGRG1, ADGRG2, ADGRG3, ADGRG4, ADGRG5, ADGRG6, ADGRG7, ADGRL1, ADGRL2, ADGRL3, ADGRL4, ADGRV1, ADIPOR1, ADIPOR2, ADORA1, ADORA2A, ADORA2B, ADORA3, ADRA1A, ADRA1B, ADRA1D, ADRA2A, ADRA2B, ADRA2C, ADRB1, ADRB2, ADRB3, ADTRP, AGTR2, AGTRAP, AIG1, ALDH16A1, ALOX5AP, AMFR, ANO10, ANO3, ANO4, ANO5, ANO7, ANO8, APH1A, APH1B, APLNR, APOL1, APOL2, APOL6, APOLD1, ARSF, ARSH, ARSL, ASTN1, ASTN2, ATRAID, ATRN, ATRNL1, AUP1, AVPR1A, BDKRB1, BDKRB2, BEST3, BEST4, BFAR, BMPR2, BRI3, BRI3BP, BRS3, BSCL2, BTN2A2, C3AR1, C5AR1, C5AR2, CALCR, CALHM5, CASD1, CATSPERQ, CCDC51, CCKAR, CCKBR, CCR1, CCR10, CCR2, CCR3, CCR4, CCR5, CCR6, CCR7, CCR8, CCR9, CCRL2, CD151, CD19, CD200, CD34, CD36, CD37, CD47, CD53, CD63, CD81, CD82, CD9, CDAN1, CDH11, CELSR1, CELSR2, CELSR3, CKLF, CKLF-CMTM1, CLEC7A, CLPTM1, CLPTM1L, CLRN1, CLRN2, CLRN3, CMKLR1, CMKLR2, CMTM1, CMTM2, CMTM3, CMTM4, CMTM5, CMTM6, CMTM7, CMTM8, CNIH1, CNIH2, CNIH3, CNIH4, CNR1, CNR2, CRHR1, CRHR2, CTAGE1, CWH43, CX3CR1, CXCR1, CXCR2, CXCR3, CXCR4, CXCR5, CXCR6, CYSLTR1, CYSLTR2, DAPL1, DCST1, DCST2, DCSTAMP, DDR1, DENND4B, DENND4C, DENND5A, DENND5B, DERL2, DERL3, DIP2A, DIP2C, DISP1, DISP2, DISP3, DMAC1, DNAJC13, DNAJC14, DNAJC22, DNAJC25, DPY19L1, DPY19L2, DPY19L3, DPY19L4, DRD1, DRD2, DRD3, DRD4, DRD5, DSEL, DUOXA1, DUOXA2, EDNRA, EDNRB, EMP1, EMP2, EMP3, ENDOD1, ENTREP2, ENTREP3, EPHA1, EPHA3, EPHA4, EPHA5, EPHA8, EPHB2, EPHB6, EPSTI1, ERVFRD-1, ERVV-2, ESYT1, EVI5, EVI5L, F2R, F2RL1, F2RL2, F2RL3, FAABTP, FAIM2, FAM234B, FFAR1, FFAR2, FFAR3, FFAR4, FITM1, FITM2, FMR1NB, FPR1, FPR2, FPR3, FSHR, FZD1, FZD10, FZD2, FZD3, FZD4, FZD5, FZD6, FZD7, FZD8, FZD9, GABBR1, GABBR2, GABRA1, GABRA2, GABRA3, GABRA4, GABRA5, GABRA6, GABRB1, GABRB2, GABRB3, GABRD, GABRE, GABRG1, GABRG2, GABRG3, GABRP, GABRQ, GABRR1, GABRR2, GABRR3, GALR1, GALR2, GALR3, GCGR, GDAP1, GDAP1L1, GHITM, GHRHR, GHSR, GIPR, GLP1R, GLP2R, GNRHR, GPBAR1, GPER1, GPHRA, GPHRB, GPM6A, GPM6B, GPR101, GPR107, GPR108, GPR119, GPR12, GPR132, GPR135, GPR137, GPR137B, GPR137C, GPR139, GPR141, GPR142, GPR143, GPR146, GPR148, GPR149, GPR15, GPR150, GPR151, GPR152, GPR153, GPR155, GPR156, GPR157, GPR158, GPR160, GPR161, GPR162, GPR17, GPR171, GPR173, GPR174, GPR176, GPR179, GPR18, GPR180, GPR183, GPR19, GPR20, GPR21, GPR22, GPR25, GPR26, GPR27, GPR3, GPR31, GPR32, GPR33, GPR34, GPR35, GPR37, GPR37L1, GPR39, GPR4, GPR45, GPR50, GPR52, GPR55, GPR6, GPR61, GPR62, GPR63, GPR65, GPR68, GPR75, GPR78, GPR82, GPR83, GPR84, GPR85, GPR87, GPR88, GPRC5A, GPRC5B, GPRC5C, GPRC5D, GPRC6A, GRM1, GRPR, GSG1L, HCAR1, HCAR2, HCAR3, HCRTR1, HCRTR2, HEATR5A, HEPACAM2, HEPH, HHAT, HHATL, HIGD1A, HIGD1B, HIGD1C, HIGD2A, HLA-F, HRH1, HRH2, HRH3, HRH4, HTR1A, HTR1B, HTR1D, HTR1E, HTR1F, HTR2A, HTR2B, HTR2C, HTR3A, HTR3B, HTR3C, HTR3E, HTR4, HTR5A, HTR6, HTR7, HTT, IFI27, IFITM1, IFITM10, IFITM2, IFITM3, IFITM5, IFNAR2, IGSF1, IL23R, IL9R, INSIG1, INSIG2, INTS1, INTS14, ITPR2, ITPR3, ITPRIPL1, JAGN1, JKAMP, KIAA1549, KIDINS220, KIR2DL4, KISS1R, KLB, KNCN, LBR, LDAF1, LEMD2, LEMD3, LEPR, LEPROT, LEPROTL1, LETMD1, LGR4, LGR5, LGR6, LHCGR, LHFPL1, LHFPL2, LHFPL3, LHFPL4, LHFPL6, LHFPL7, LILRB1, LIM2, LMBR1, LMBR1L, LPAR1, LPAR2, LPAR3, LPAR5, LPAR6, LRRC37B, LRRC55, LSR, LTB4R, LTB4R2, LYSET, MADD, MAL, MAL2, MALL, MARVELD1, MARVELD2, MAS1, MAS1L, MC1R, MC2R, MC3R, MC4R, MC5R, MCHR1, MCHR2, MCTP1, MCTP2, MED24, MFSD1, MFSD11, MFSD12, MFSD2B, MFSD6, MIA3, MIMS2, MIP, MLNR, MOG, MOSPD1, MOSPD3, MPDU1, MRGPRD, MRGPRE, MRGPRF, MRGPRG, MRGPRX1, MRGPRX2, MRGPRX3, MRGPRX4, MS4A1, MS4A12, MS4A13, MS4A14, MS4A15, MS4A18, MS4A2, MS4A3, MS4A4A, MS4A4E, MS4A5, MS4A6A, MS4A6E, MS4A7, MS4A8, MTNR1A, MTNR1B, MYADM, MYADML2, MYMK, NAA25, NALF1, NALF2, NAT14, NCAM2, NCKAP1, NCKAP1L, NCKIPSD, NDC1, NEMP1, NEMP2, NINJ1, NINJ2, NKG7, NKPD1, NMBR, NMUR1, NMUR2, NPBWR1, NPBWR2, NPC1L1, NPFFR1, NPFFR2, NPSR1, NPY1R, NPY2R, NPY4R, NPY5R, NRG3, NRSN1, NRSN2, NTSR1, NTSR2, OCIAD1, OCLN, OCSTAMP, OPN1MW, OPN1MW2, OPN1SW, OPN3, OPN5, OPRD1, OPRK1, OPRL1, OPRM1, OR10A2, OR10A3, OR10A4, OR10A5, OR10A6, OR10A7, OR10AD1, OR10AG1, OR10C1, OR10G2, OR10G3, OR10G4, OR10G7, OR10G8, OR10G9, OR10H1, OR10H2, OR10H3, OR10H4, OR10J1, OR10J5, OR10K1, OR10K2, OR10P1, OR10Q1, OR10R2, OR10S1, OR10T2, OR10V1, OR10W1, OR10X1, OR10Z1, OR11A1, OR11G2, OR11H4, OR11H6, OR11L1, OR12D2, OR12D3, OR13A1, OR13C2, OR13C3, OR13C4, OR13C5, OR13C8, OR13C9, OR13D1, OR13F1, OR13G1, OR13H1, OR13J1, OR14A16, OR14C36, OR14I1, OR14J1, OR1A1, OR1A2, OR1B1, OR1C1, OR1D2, OR1D5, OR1E1, OR1E2, OR1F1, OR1G1, OR1I1, OR1J1, OR1J2, OR1J4, OR1K1, OR1L1, OR1L3, OR1L4, OR1L6, OR1L8, OR1N1, OR1N2, OR1Q1, OR1S1, OR1S2, OR2A1, OR2A12, OR2A14, OR2A2, OR2A25, OR2A42, OR2A5, OR2AE1, OR2AG1, OR2AG2, OR2AP1, OR2AT4, OR2B11, OR2B3, OR2B6, OR2C3, OR2D2, OR2D3, OR2F1, OR2F2, OR2G2, OR2G3, OR2G6, OR2H1, OR2H2, OR2J2, OR2J3, OR2K2, OR2L13, OR2L2, OR2L3, OR2L5, OR2L8, OR2M2, OR2M3, OR2M4, OR2M5, OR2M7, OR2S2, OR2T1, OR2T10, OR2T11, OR2T12, OR2T2, OR2T27, OR2T29, OR2T3, OR2T33, OR2T34, OR2T35, OR2T4, OR2T5, OR2T6, OR2T8, OR2V1, OR2V2, OR2W1, OR2W3, OR2Y1, OR2Z1, OR3A1, OR3A2, OR3A3, OR4A15, OR4A16, OR4A47, OR4A5, OR4B1, OR4C11, OR4C12, OR4C13, OR4C15, OR4C16, OR4C3, OR4C46, OR4C6, OR4D1, OR4D10, OR4D11, OR4D2, OR4D5, OR4D6, OR4D9, OR4E2, OR4F15, OR4F17, OR4F5, OR4F6, OR4K1, OR4K13, OR4K14, OR4K15, OR4K17, OR4K2, OR4K5, OR4M1, OR4M2, OR4N2, OR4N4, OR4N5, OR4P4, OR4Q3, OR4S1, OR4S2, OR4X1, OR4X2, OR51A2, OR51A4, OR51A7, OR51B2, OR51B4, OR51B5, OR51B6, OR51D1, OR51E1, OR51E2, OR51F1, OR51F2, OR51G1, OR51G2, OR51I1, OR51I2, OR51L1, OR51M1, OR51Q1, OR51S1, OR51T1, OR51V1, OR52A1, OR52A5, OR52B2, OR52B4, OR52B6, OR52D1, OR52E2, OR52E4, OR52E6, OR52E8, OR52H1, OR52I1, OR52I2, OR52J3, OR52K1, OR52K2, OR52L1, OR52M1, OR52N1, OR52N2, OR52N4, OR52N5, OR52R1, OR52W1, OR56A1, OR56A3, OR56A4, OR56A5, OR56B1, OR56B4, OR5A1, OR5A2, OR5AC2, OR5AK2, OR5AN1, OR5AP2, OR5AR1, OR5AS1, OR5AU1, OR5B12, OR5B17, OR5B2, OR5B21, OR5B3, OR5C1, OR5D13, OR5D14, OR5D16, OR5D18, OR5F1, OR5H1, OR5H14, OR5H15, OR5H2, OR5H6, OR5I1, OR5J2, OR5K1, OR5K2, OR5K3, OR5K4, OR5L1, OR5L2, OR5M1, OR5M10, OR5M11, OR5M3, OR5M8, OR5M9, OR5P2, OR5P3, OR5T1, OR5T2, OR5T3, OR5V1, OR5W2, OR6A2, OR6B1, OR6B2, OR6B3, OR6C1, OR6C2, OR6C3, OR6C4, OR6C6, OR6C68, OR6C70, OR6C74, OR6C75, OR6C76, OR6F1, OR6K2, OR6K3, OR6K6, OR6M1, OR6N1, OR6N2, OR6P1, OR6Q1, OR6S1, OR6T1, OR6V1, OR6X1, OR6Y1, OR7A10, OR7A17, OR7A5, OR7C1, OR7C2, OR7D2, OR7D4, OR7E24, OR7G2, OR8A1, OR8B12, OR8B2, OR8B3, OR8B4, OR8B8, OR8D1, OR8D2, OR8D4, OR8G1, OR8G5, OR8H1, OR8H2, OR8H3, OR8I2, OR8J1, OR8J3, OR8K1, OR8K3, OR8K5, OR8S1, OR8U1, OR8U3, OR9A2, OR9A4, OR9G1, OR9G4, OR9I1, OR9K2, OR9Q1, OR9Q2, OTOP1, OTOP2, OTOP3, OXER1, OXGR1, OXTR, P2RY1, P2RY10, P2RY11, P2RY12, P2RY13, P2RY14, P2RY2, P2RY4, P2RY6, P2RY8, PACC1, PAQR3, PAQR4, PAQR5, PAQR6, PAQR7, PAQR8, PAQR9, PARVB, PCDH11Y, PCDH20, PCDHA10, PCDHA9, PCDHGA9, PCDHGC3, PCNX1, PCNX2, PCNX3, PCNX4, PDPN, PEDS1, PEDS1-UBE2V1, PERP, PGAP4, PGAP6, PHLDB2, PKD1, PKD2L2, PKDREJ, PLLP, PLPP1, PLPP2, PLPP4, PLPP5, PLPP6, PLPP7, PMP22, POLR1E, POPDC1, POPDC2, POPDC3, PPAN-P2RY11, PRAF2, PREB, PRLHR, PROKR1, PROKR2, PROM1, PROM2, PRPH2, PRRT1, PRRT2, PRRT3, PRRT4, PSEN1, PSEN2, PSENEN, PTAFR, PTCH1, PTCH2, PTCHD1, PTCHD3, PTCHD4, PTCRA, PTGDR, PTGDR2, PTGER1, PTGER2, PTGER3, PTGER4, PTGFR, PTGIR, PTH1R, PTH2R, PTPRO, QRFPR, RABAC1, REEP2, REEP3, REEP4, REEP5, REEP6, RETREG2, RETREG3, RGR, RNF103, RNF121, RNF130, RNF139, RNF145, RNF170, RNF175, RNF182, RNF185, RNF186, RNF19A, RNF19B, RNF213, RNF215, RNF217, RNF26, RNF5, RNFT1, RNFT2, ROM1, RRH, RXFP1, RXFP2, RXFP3, RXFP4, RYR3, S1PR2, S1PR3, S1PR4, S1PR5, SACM1L, SAMD8, SCTR, SEL1L3, SELENOP, SERINC1, SERINC2, SERINC3, SERINC4, SERINC5, SEZ6, SLC33A2, SLC35D4, SLC49A3, SLC49A4, SLC60A1, SLC60A2, SLC61A1, SLC66A2, SLC66A3, SLC67A2, SLC71A1, SLC71A2, SLC75A1, SLC9D1, SMG5, SMIM7, SMO, SPAG4, SPAG9, SPNS3, SSPN, SSTR1, SSTR2, SSTR3, SSTR4, SSTR5, ST7, ST7L, STARD3, STARD3NL, STIMATE, STIMATE-MUSTN1, STING1, STX17, SUCNR1, SV2A, SV2B, SV2C, SVOP, SVOPL, SYNDIG1, SYNDIG1L, SYNGR1, SYNGR2, SYNGR3, SYNGR4, SYNPR, SYPL1, SYPL2, SYS1, SYVN1, TAAR1, TAAR2, TAAR5, TAAR6, TAAR8, TAAR9, TACR1, TACR2, TACR3, TAOK2, TAPT1, TAS1R1, TAS1R2, TAS1R3, TAS2R1, TAS2R10, TAS2R13, TAS2R14, TAS2R16, TAS2R19, TAS2R20, TAS2R3, TAS2R30, TAS2R31, TAS2R38, TAS2R39, TAS2R4, TAS2R40, TAS2R41, TAS2R42, TAS2R43, TAS2R46, TAS2R5, TAS2R50, TAS2R60, TAS2R7, TAS2R8, TAS2R9, TBC1D19, TBC1D20, TBC1D32, TBC1D8, TBXA2R, TCIRG1, TEDDM1, TEX2, TEX261, TEX28, TIGIT, TLCD1, TLCD2, TLCD3A, TLCD4, TLCD4-RWDD3, TLCD5, TLR9, TM2D1, TM2D2, TM2D3, TM4SF1, TM4SF18, TM4SF19, TM4SF20, TM4SF4, TM4SF5, TM6SF1, TM6SF2, TM7SF3, TM9SF1, TM9SF3, TMBIM1, TMCC1, TMCC2, TMCC3, TMCO1, TMCO4, TMEFF2, TMEM100, TMEM101, TMEM106C, TMEM107, TMEM109, TMEM114, TMEM115, TMEM116, TMEM117, TMEM120A, TMEM120B, TMEM121, TMEM121B, TMEM125, TMEM126B, TMEM127, TMEM128, TMEM129, TMEM131, TMEM134, TMEM135, TMEM138, TMEM140, TMEM141, TMEM144, TMEM145, TMEM147, TMEM14A, TMEM14B, TMEM150A, TMEM150B, TMEM150C, TMEM151A, TMEM151B, TMEM156, TMEM160, TMEM161A, TMEM161B, TMEM164, TMEM167B, TMEM168, TMEM169, TMEM17, TMEM170A, TMEM170B, TMEM171, TMEM174, TMEM175, TMEM176A, TMEM176B, TMEM177, TMEM178B, TMEM179, TMEM179B, TMEM18, TMEM181, TMEM182, TMEM184A, TMEM184B, TMEM184C, TMEM185A, TMEM185B, TMEM186, TMEM187, TMEM196, TMEM198, TMEM200A, TMEM200B, TMEM200C, TMEM201, TMEM202, TMEM203, TMEM204, TMEM205, TMEM209, TMEM212, TMEM214, TMEM215, TMEM216, TMEM217, TMEM218, TMEM219, TMEM220, TMEM221, TMEM222, TMEM223, TMEM225, TMEM229A, TMEM229B, TMEM230, TMEM232, TMEM233, TMEM235, TMEM236, TMEM237, TMEM238, TMEM239, TMEM242, TMEM244, TMEM245, TMEM247, TMEM248, TMEM253, TMEM254, TMEM255A, TMEM255B, TMEM256, TMEM258, TMEM259, TMEM26, TMEM260, TMEM270, TMEM278, TMEM31, TMEM33, TMEM35A, TMEM35B, TMEM37, TMEM38A, TMEM38B, TMEM39A, TMEM39B, TMEM40, TMEM41A, TMEM41B, TMEM42, TMEM43, TMEM44, TMEM45A, TMEM45B, TMEM47, TMEM50A, TMEM50B, TMEM54, TMEM60, TMEM62, TMEM63A, TMEM63C, TMEM65, TMEM67, TMEM68, TMEM69, TMEM70, TMEM71, TMEM72, TMEM74, TMEM74B, TMEM79, TMEM80, TMEM82, TMEM86A, TMEM87A, TMEM87B, TMEM88, TMEM91, TMEM94, TMEM97, TMPPE, TMTC1, TMTC2, TMTC3, TMTC4, TMUB1, TMUB2, TMX2, TNFRSF10A, TNFRSF10D, TP53I11, TPRA1, TRAM1, TRAM1L1, TRAM2, TRARG1, TSC1, TSHR, TSPAN1, TSPAN10, TSPAN11, TSPAN12, TSPAN13, TSPAN14, TSPAN15, TSPAN16, TSPAN17, TSPAN18, TSPAN19, TSPAN2, TSPAN3, TSPAN31, TSPAN32, TSPAN33, TSPAN4, TSPAN5, TSPAN6, TSPAN7, TSPAN8, TSPAN9, TTC39A, TTC39B, TTC39C, TTYH3, TVP23C-CDRT4, UMOD, UNC50, UNC93A, UNC93B1, UPK1A, UPK1B, UTS2R, VANGL1, VANGL2, VEZT, VIPR1, VIPR2, VMA12, VMP1, VN1R1, VN1R4, VTCN1, WLS, WNT2B, XCR1, XKR4, XKR5, XKR6, XKR7, XKR8, XKR9, XPR1, YIF1A, YIF1B, YIPF1, YIPF2, YIPF4, YIPF5, YIPF6, YIPF7, ZFTRAF1

Column: elife-81398-fig2-data4.xlsx-S0060-A2-Symbol
Genes (1429): AASDH, ABCA13, ABCC11, ABCG2, ABHD1, ABHD16A, ABHD3, ACER3, ACKR2, ACKR3, ACKR4, ACKR5, ADGRA1, ADGRA2, ADGRA3, ADGRB1, ADGRB2, ADGRB3, ADGRD1, ADGRD2, ADGRE1, ADGRE2, ADGRE3, ADGRF1, ADGRF3, ADGRF4, ADGRF5, ADGRG1, ADGRG2, ADGRG3, ADGRG4, ADGRG5, ADGRG6, ADGRG7, ADGRL1, ADGRL2, ADGRL3, ADGRL4, ADGRV1, ADIPOR1, ADIPOR2, ADORA1, ADORA2A, ADORA2B, ADORA3, ADRA1A, ADRA1B, ADRA1D, ADRA2A, ADRA2B, ADRA2C, ADRB1, ADRB2, ADRB3, ADTRP, AGTR2, AGTRAP, AIG1, ALDH16A1, ALOX5AP, AMFR, ANO10, ANO3, ANO4, ANO5, ANO7, ANO8, APH1A, APH1B, APLNR, APOL1, APOL2, APOL6, APOLD1, ARSF, ARSH, ARSL, ASTN1, ASTN2, ATRAID, ATRN, ATRNL1, AUP1, AVPR1A, BDKRB1, BDKRB2, BEST3, BEST4, BFAR, BMPR2, BRI3, BRI3BP, BRS3, BSCL2, BTN2A2, C3AR1, C5AR1, C5AR2, CALCR, CALHM5, CASD1, CATSPERQ, CCDC51, CCKAR, CCKBR, CCR1, CCR10, CCR2, CCR3, CCR4, CCR5, CCR6, CCR7, CCR8, CCR9, CCRL2, CD151, CD19, CD200, CD34, CD36, CD37, CD47, CD53, CD63, CD81, CD82, CD9, CDAN1, CDH11, CELSR1, CELSR2, CELSR3, CKLF, CKLF-CMTM1, CLEC7A, CLPTM1, CLPTM1L, CLRN1, CLRN2, CLRN3, CMKLR1, CMKLR2, CMTM1, CMTM2, CMTM3, CMTM4, CMTM5, CMTM6, CMTM7, CMTM8, CNIH1, CNIH2, CNIH3, CNIH4, CNR1, CNR2, CRHR1, CRHR2, CTAGE1, CWH43, CX3CR1, CXCR1, CXCR2, CXCR3, CXCR4, CXCR5, CXCR6, CYSLTR1, CYSLTR2, DAPL1, DCST1, DCST2, DCSTAMP, DDR1, DENND4B, DENND4C, DENND5A, DENND5B, DERL2, DERL3, DIP2A, DIP2C, DISP1, DISP2, DISP3, DMAC1, DNAJC13, DNAJC14, DNAJC22, DNAJC25, DPY19L1, DPY19L2, DPY19L3, DPY19L4, DRD1, DRD2, DRD3, DRD4, DRD5, DSEL, DUOXA1, DUOXA2, EDNRA, EDNRB, EMP1, EMP2, EMP3, ENDOD1, ENTREP2, ENTREP3, EPHA1, EPHA3, EPHA4, EPHA5, EPHA8, EPHB2, EPHB6, EPSTI1, ERVFRD-1, ERVV-2, ESYT1, EVI5, EVI5L, F2R, F2RL1, F2RL2, F2RL3, FAABTP, FAIM2, FAM234B, FFAR1, FFAR2, FFAR3, FFAR4, FITM1, FITM2, FMR1NB, FPR1, FPR2, FPR3, FSHR, FZD1, FZD10, FZD2, FZD3, FZD4, FZD5, FZD6, FZD8, FZD9, GABBR1, GABBR2, GABRA1, GABRA2, GABRA3, GABRA4, GABRA5, GABRA6, GABRB1, GABRB2, GABRB3, GABRD, GABRE, GABRG1, GABRG2, GABRG3, GABRP, GABRQ, GABRR1, GABRR2, GABRR3, GALR1, GALR2, GALR3, GCGR, GDAP1, GDAP1L1, GHITM, GHRHR, GHSR, GIPR, GLP1R, GLP2R, GNRHR, GPBAR1, GPER1, GPHRA, GPHRB, GPM6A, GPM6B, GPR101, GPR107, GPR108, GPR119, GPR12, GPR132, GPR135, GPR137, GPR137B, GPR137C, GPR139, GPR141, GPR142, GPR143, GPR146, GPR148, GPR149, GPR15, GPR150, GPR151, GPR152, GPR153, GPR155, GPR156, GPR157, GPR158, GPR160, GPR161, GPR162, GPR17, GPR171, GPR173, GPR176, GPR179, GPR18, GPR180, GPR183, GPR19, GPR20, GPR21, GPR22, GPR25, GPR26, GPR27, GPR3, GPR31, GPR32, GPR33, GPR34, GPR35, GPR37, GPR37L1, GPR39, GPR4, GPR45, GPR50, GPR52, GPR55, GPR6, GPR61, GPR62, GPR63, GPR65, GPR68, GPR75, GPR78, GPR82, GPR83, GPR84, GPR85, GPR87, GPR88, GPRC5A, GPRC5B, GPRC5C, GPRC5D, GPRC6A, GRM1, GRPR, GSG1L, HCAR1, HCAR2, HCAR3, HCRTR1, HCRTR2, HEATR5A, HEPACAM2, HEPH, HHAT, HHATL, HIGD1A, HIGD1B, HIGD1C, HIGD2A, HLA-F, HRH1, HRH2, HRH3, HRH4, HTR1A, HTR1B, HTR1D, HTR1E, HTR1F, HTR2A, HTR2B, HTR2C, HTR3A, HTR3B, HTR3C, HTR3E, HTR4, HTR5A, HTR6, HTR7, HTT, IFI27, IFITM1, IFITM10, IFITM2, IFITM3, IFITM5, IFNAR2, IGSF1, IL23R, IL9R, INSIG1, INSIG2, INTS1, INTS14, ITPR2, ITPR3, ITPRIPL1, JAGN1, JKAMP, KIAA1549, KIDINS220, KIR2DL4, KISS1R, KLB, KNCN, LBR, LDAF1, LEMD2, LEMD3, LEPR, LEPROT, LEPROTL1, LETMD1, LGR4, LGR5, LGR6, LHCGR, LHFPL1, LHFPL2, LHFPL3, LHFPL4, LHFPL6, LHFPL7, LILRB1, LIM2, LMBR1, LMBR1L, LPAR1, LPAR2, LPAR3, LPAR5, LPAR6, LRRC37B, LRRC55, LSR, LTB4R, LTB4R2, LYSET, MADD, MAL, MAL2, MALL, MARVELD1, MARVELD2, MAS1, MAS1L, MC1R, MC2R, MC3R, MC4R, MC5R, MCHR1, MCHR2, MCTP1, MCTP2, MED24, MFSD1, MFSD11, MFSD12, MFSD2B, MFSD6, MIA3, MIMS2, MIP, MLNR, MOG, MOSPD1, MOSPD3, MPDU1, MRGPRD, MRGPRE, MRGPRF, MRGPRG, MRGPRX1, MRGPRX2, MRGPRX3, MRGPRX4, MS4A1, MS4A12, MS4A13, MS4A14, MS4A15, MS4A18, MS4A2, MS4A3, MS4A4A, MS4A4E, MS4A5, MS4A6A, MS4A6E, MS4A7, MS4A8, MTNR1A, MTNR1B, MYADM, MYADML2, MYMK, NAA25, NALF1, NALF2, NAT14, NCAM2, NCKAP1, NCKAP1L, NCKIPSD, NDC1, NEMP1, NEMP2, NINJ1, NINJ2, NKG7, NKPD1, NMBR, NMUR1, NMUR2, NPBWR1, NPBWR2, NPC1L1, NPFFR1, NPFFR2, NPSR1, NPY1R, NPY2R, NPY4R, NPY5R, NRG3, NRSN1, NRSN2, NTSR1, NTSR2, OCIAD1, OCLN, OCSTAMP, OPN1MW, OPN1MW2, OPN1SW, OPN3, OPN5, OPRD1, OPRK1, OPRL1, OPRM1, OR10A2, OR10A3, OR10A4, OR10A5, OR10A6, OR10A7, OR10AD1, OR10AG1, OR10C1, OR10G2, OR10G3, OR10G4, OR10G7, OR10G8, OR10G9, OR10H1, OR10H2, OR10H3, OR10H4, OR10J1, OR10J5, OR10K1, OR10K2, OR10P1, OR10Q1, OR10R2, OR10S1, OR10T2, OR10V1, OR10W1, OR10X1, OR10Z1, OR11A1, OR11G2, OR11H4, OR11H6, OR11L1, OR12D2, OR12D3, OR13A1, OR13C2, OR13C3, OR13C4, OR13C5, OR13C8, OR13C9, OR13D1, OR13F1, OR13G1, OR13H1, OR13J1, OR14A16, OR14C36, OR14I1, OR14J1, OR1A1, OR1A2, OR1B1, OR1C1, OR1D2, OR1D5, OR1E1, OR1E2, OR1F1, OR1G1, OR1I1, OR1J1, OR1J2, OR1J4, OR1K1, OR1L1, OR1L3, OR1L4, OR1L8, OR1N1, OR1N2, OR1Q1, OR1S1, OR1S2, OR2A1, OR2A12, OR2A14, OR2A2, OR2A25, OR2A42, OR2AE1, OR2AG1, OR2AG2, OR2AP1, OR2AT4, OR2B11, OR2B3, OR2B6, OR2C3, OR2D2, OR2D3, OR2F1, OR2F2, OR2G2, OR2G3, OR2G6, OR2H1, OR2H2, OR2J2, OR2J3, OR2K2, OR2L13, OR2L2, OR2L3, OR2L5, OR2L8, OR2M2, OR2M3, OR2M4, OR2M5, OR2M7, OR2S2, OR2T1, OR2T10, OR2T11, OR2T12, OR2T2, OR2T27, OR2T29, OR2T3, OR2T33, OR2T34, OR2T35, OR2T4, OR2T5, OR2T6, OR2T8, OR2V1, OR2V2, OR2W1, OR2W3, OR2Y1, OR2Z1, OR3A1, OR3A2, OR3A3, OR4A15, OR4A16, OR4A47, OR4A5, OR4B1, OR4C11, OR4C12, OR4C13, OR4C15, OR4C16, OR4C3, OR4C46, OR4C6, OR4D1, OR4D10, OR4D11, OR4D2, OR4D5, OR4D6, OR4D9, OR4E2, OR4F15, OR4F17, OR4F5, OR4F6, OR4K1, OR4K13, OR4K14, OR4K15, OR4K17, OR4K2, OR4K5, OR4L1, OR4M1, OR4M2, OR4N2, OR4N4, OR4N5, OR4P4, OR4Q3, OR4S1, OR4S2, OR4X1, OR4X2, OR51A2, OR51A4, OR51A7, OR51B2, OR51B4, OR51B5, OR51B6, OR51D1, OR51E1, OR51E2, OR51F1, OR51F2, OR51G1, OR51G2, OR51I1, OR51I2, OR51L1, OR51M1, OR51Q1, OR51S1, OR51T1, OR51V1, OR52A1, OR52A5, OR52B2, OR52B4, OR52B6, OR52D1, OR52E2, OR52E4, OR52E6, OR52E8, OR52H1, OR52I1, OR52I2, OR52J3, OR52K1, OR52K2, OR52L1, OR52M1, OR52N1, OR52N2, OR52N4, OR52N5, OR52R1, OR52W1, OR56A1, OR56A3, OR56A4, OR56A5, OR56B1, OR56B4, OR5A1, OR5A2, OR5AC2, OR5AK2, OR5AN1, OR5AP2, OR5AR1, OR5AS1, OR5AU1, OR5B12, OR5B17, OR5B2, OR5B21, OR5B3, OR5C1, OR5D13, OR5D14, OR5D16, OR5D18, OR5F1, OR5H1, OR5H14, OR5H15, OR5H2, OR5H6, OR5I1, OR5J2, OR5K1, OR5K2, OR5K3, OR5K4, OR5L1, OR5L2, OR5M1, OR5M10, OR5M11, OR5M3, OR5M8, OR5M9, OR5P2, OR5P3, OR5T1, OR5T2, OR5T3, OR5V1, OR5W2, OR6A2, OR6B1, OR6B2, OR6B3, OR6C1, OR6C2, OR6C3, OR6C4, OR6C6, OR6C68, OR6C70, OR6C74, OR6C75, OR6C76, OR6F1, OR6K2, OR6K3, OR6K6, OR6M1, OR6N1, OR6N2, OR6P1, OR6Q1, OR6S1, OR6T1, OR6V1, OR6X1, OR6Y1, OR7A10, OR7A17, OR7A5, OR7C1, OR7C2, OR7D2, OR7D4, OR7E24, OR7G2, OR8A1, OR8B12, OR8B2, OR8B3, OR8B4, OR8B8, OR8D1, OR8D2, OR8D4, OR8G1, OR8G5, OR8H1, OR8H2, OR8H3, OR8I2, OR8J1, OR8J3, OR8K1, OR8K3, OR8K5, OR8S1, OR8U1, OR8U3, OR9A2, OR9A4, OR9G1, OR9G4, OR9I1, OR9K2, OR9Q1, OR9Q2, OTOP1, OTOP2, OTOP3, OXER1, OXGR1, OXTR, P2RY1, P2RY10, P2RY11, P2RY12, P2RY13, P2RY14, P2RY2, P2RY4, P2RY6, P2RY8, PACC1, PAQR3, PAQR4, PAQR5, PAQR6, PAQR7, PAQR8, PAQR9, PARVB, PCDH11Y, PCDH20, PCDHA10, PCDHA9, PCDHGA9, PCDHGC3, PCNX1, PCNX2, PCNX3, PCNX4, PDPN, PEDS1, PEDS1-UBE2V1, PERP, PGAP4, PGAP6, PHLDB2, PKD1, PKD2L2, PKDREJ, PLLP, PLPP1, PLPP2, PLPP4, PLPP5, PLPP6, PLPP7, PMP22, POLR1E, POPDC1, POPDC2, POPDC3, PPAN-P2RY11, PRAF2, PREB, PRLHR, PROKR1, PROKR2, PROM1, PROM2, PRPH2, PRRT1, PRRT2, PRRT3, PRRT4, PSEN1, PSEN2, PSENEN, PTAFR, PTCH1, PTCH2, PTCHD1, PTCHD3, PTCHD4, PTCRA, PTGDR, PTGDR2, PTGER1, PTGER2, PTGER3, PTGER4, PTGFR, PTGIR, PTH1R, PTH2R, PTPRO, QRFPR, RABAC1, REEP2, REEP3, REEP4, REEP5, REEP6, RETREG2, RETREG3, RGR, RNF103, RNF121, RNF130, RNF139, RNF145, RNF170, RNF175, RNF182, RNF185, RNF186, RNF19A, RNF19B, RNF213, RNF215, RNF217, RNF26, RNF5, RNFT1, RNFT2, ROM1, RRH, RXFP1, RXFP2, RXFP3, RXFP4, RYR3, S1PR2, S1PR3, S1PR4, S1PR5, SACM1L, SAMD8, SCTR, SEL1L3, SELENOP, SERINC1, SERINC2, SERINC3, SERINC4, SERINC5, SEZ6, SLC33A2, SLC35D4, SLC49A3, SLC49A4, SLC60A1, SLC60A2, SLC61A1, SLC66A2, SLC66A3, SLC67A2, SLC71A1, SLC71A2, SLC75A1, SLC9D1, SMG5, SMIM7, SMO, SPAG4, SPAG9, SPNS3, SSPN, SSTR1, SSTR2, SSTR3, SSTR4, SSTR5, ST7, ST7L, STARD3, STARD3NL, STIMATE, STIMATE-MUSTN1, STING1, STX17, SUCNR1, SV2A, SV2B, SV2C, SVOP, SVOPL, SYNDIG1, SYNDIG1L, SYNGR1, SYNGR2, SYNGR3, SYNGR4, SYNPR, SYPL1, SYPL2, SYS1, SYVN1, TAAR1, TAAR2, TAAR5, TAAR6, TAAR8, TAAR9, TACR1, TACR2, TACR3, TAOK2, TAPT1, TAS1R1, TAS1R2, TAS1R3, TAS2R1, TAS2R10, TAS2R13, TAS2R14, TAS2R16, TAS2R19, TAS2R20, TAS2R3, TAS2R30, TAS2R31, TAS2R38, TAS2R39, TAS2R4, TAS2R40, TAS2R41, TAS2R42, TAS2R43, TAS2R46, TAS2R5, TAS2R50, TAS2R60, TAS2R7, TAS2R8, TAS2R9, TBC1D19, TBC1D20, TBC1D32, TBC1D8, TBXA2R, TCIRG1, TEDDM1, TEX2, TEX261, TEX28, TIGIT, TLCD1, TLCD2, TLCD3A, TLCD4, TLCD4-RWDD3, TLCD5, TLR9, TM2D1, TM2D2, TM2D3, TM4SF1, TM4SF18, TM4SF19, TM4SF20, TM4SF4, TM4SF5, TM6SF1, TM6SF2, TM7SF3, TM9SF1, TM9SF3, TMBIM1, TMCC1, TMCC2, TMCC3, TMCO1, TMCO4, TMEFF2, TMEM100, TMEM101, TMEM106C, TMEM107, TMEM109, TMEM114, TMEM115, TMEM116, TMEM117, TMEM120A, TMEM120B, TMEM121, TMEM121B, TMEM125, TMEM126B, TMEM127, TMEM128, TMEM129, TMEM131, TMEM134, TMEM135, TMEM138, TMEM140, TMEM141, TMEM144, TMEM145, TMEM147, TMEM14A, TMEM14B, TMEM14C, TMEM150A, TMEM150B, TMEM150C, TMEM151A, TMEM151B, TMEM156, TMEM160, TMEM161A, TMEM161B, TMEM164, TMEM167B, TMEM168, TMEM169, TMEM17, TMEM170A, TMEM170B, TMEM171, TMEM174, TMEM175, TMEM176A, TMEM176B, TMEM177, TMEM178B, TMEM179, TMEM179B, TMEM18, TMEM181, TMEM182, TMEM184A, TMEM184B, TMEM184C, TMEM185A, TMEM185B, TMEM186, TMEM187, TMEM196, TMEM198, TMEM200A, TMEM200B, TMEM200C, TMEM201, TMEM202, TMEM203, TMEM204, TMEM205, TMEM209, TMEM212, TMEM214, TMEM215, TMEM216, TMEM217, TMEM218, TMEM219, TMEM220, TMEM221, TMEM222, TMEM223, TMEM225, TMEM229A, TMEM229B, TMEM230, TMEM232, TMEM233, TMEM235, TMEM236, TMEM237, TMEM238, TMEM239, TMEM242, TMEM244, TMEM245, TMEM247, TMEM248, TMEM253, TMEM254, TMEM255A, TMEM255B, TMEM256, TMEM258, TMEM259, TMEM26, TMEM260, TMEM270, TMEM278, TMEM31, TMEM33, TMEM35A, TMEM35B, TMEM37, TMEM38A, TMEM38B, TMEM39A, TMEM39B, TMEM40, TMEM41A, TMEM41B, TMEM42, TMEM43, TMEM44, TMEM45A, TMEM45B, TMEM47, TMEM50A, TMEM50B, TMEM54, TMEM60, TMEM62, TMEM63A, TMEM63C, TMEM65, TMEM67, TMEM68, TMEM69, TMEM70, TMEM71, TMEM72, TMEM74, TMEM74B, TMEM79, TMEM80, TMEM82, TMEM86A, TMEM87A, TMEM87B, TMEM88, TMEM91, TMEM94, TMEM97, TMPPE, TMTC1, TMTC2, TMTC3, TMTC4, TMUB1, TMUB2, TMX2, TNFRSF10A, TNFRSF10D, TP53I11, TPRA1, TRAM1, TRAM1L1, TRAM2, TRARG1, TSC1, TSHR, TSPAN1, TSPAN10, TSPAN11, TSPAN12, TSPAN13, TSPAN14, TSPAN15, TSPAN16, TSPAN17, TSPAN18, TSPAN19, TSPAN2, TSPAN3, TSPAN31, TSPAN32, TSPAN33, TSPAN4, TSPAN5, TSPAN6, TSPAN7, TSPAN8, TSPAN9, TTC39A, TTC39B, TTC39C, TTYH3, TVP23C-CDRT4, UMOD, UNC50, UNC93A, UNC93B1, UPK1A, UPK1B, UTS2R, VANGL1, VANGL2, VEZT, VIPR1, VIPR2, VMA12, VMP1, VN1R1, VN1R4, VTCN1, WLS, WNT2B, XCR1, XKR4, XKR5, XKR6, XKR7, XKR8, XKR9, XPR1, YIF1A, YIF1B, YIPF1, YIPF2, YIPF4, YIPF5, YIPF6, YIPF7, ZFTRAF1
